Paper: PMC6441153
Gene lists read by software from the paper's tables and supplementary files (Rummagene). Names were converted to human gene symbols, whatever the organism studied; row order is not kept.

Column: 12864_2019_Article_5626.nxml--Gene_Symbol
Caption: significant correlations (P < 0.05) were identified between fetal and utero-placental measurements, and the 21**4**  Significant correlations between fetal/utero-placental measurements and DEG in high PE compared to low PE placentasGene SymbolGCOM1LOC100156118TMEM199LOC100739517TOX3ABCG2PCDHB1RAB6B
Genes (23): STEAP1, CTSH, SLC52A3, AGR2, EMB, SPHKAP, SAA2, DKK1, LEP, STEAP2, KCNJ2, SARDH, CYP4F22, ASIC1, SLC4A7, SLC23A2, PCDHB1, ANGPT1, FBP2, ABCC4, CELA1, SLC45A3, ATP13A3
